Paper: PMC4818590
Gene lists read by software from the paper's tables and supplementary files (Rummagene). Names were converted to human gene symbols, whatever the organism studied; row order is not kept.

Column: v1.xml-Table_1-Gene
Genes (13): CYP24A1 VDR GNAS DMP1 TBX1 STX16 AR CYP2R1 ALPL CYP27B1 TBCE GATA3 CASR

Column: v1.xml-Table_2-Gene
Genes (16): STAR NR3C1 POMC MRAP SERPINA6 AR AAAS PRKAR1A GNAS CYP11B1 FGD3 HSD11B2 CYP11A1 NR3C2 CYP11B2 ABCD1

Column: v1.xml-Table_3-Gene
Genes (7): LHCGR CYP19A1 AR ESR1 HSD17B3 FMR1 GNAS

Column: v1.xml-Table_4-Disease
Genes (22): MKRN3 PROKR2 HS6ST1 KISS1 CHD7 GNRH1 GH1 LHX4 PROP1 NSMF TACR3 TBX19 GHRHR GNRHR LHX3 PROK2 TAC3 KISS1R HESX1 OTX2 FGF8 WDR11

Column: v1.xml-Table_4-Gene
Genes (11): STAT5B GHR AVP GH1 ANOS1 FGFR1 FSHB KISS1R POMC AR SOX3

Column: v1.xml-Table_5-Disease
Genes (12): TG IYD DUOXA2 PROP1 TPO TSHB THRA NKX2-5 DUOX2 PAX8 RET SLC26A4

Column: v1.xml-Table_5-Gene
Genes (7): NTRK1 SLC16A2 GLIS3 TSHR THRB SLC5A5 AR

Column: v1.xml-Table_6-Gene
Genes (12): TBCE GLI2 MAGEL2 CHD7 AIRE SOX2 CDKN1B MEN1 WT1 PRKAR1A RET FOXP3
